Paper: PMC10122509
Gene lists read by software from the paper's tables and supplementary files (Rummagene). Names were converted to human gene symbols, whatever the organism studied; row order is not kept.

Column: v1.xml-Table_1-WNTligands
Genes (15): WNT6 WNT9A WNT1 WNT2B WNT10A WNT3 WNT7A WNT3A WNT11 WNT10B WNT2 WNT9B WNT4 WNT7B WNT8A

Column: v1.xml-Table_1-WNTinhibitors
Genes (12): DKK1 DKK2 WIF1 SOSTDC1 SOST SFRP4 SFRP5 DKKL1 DKK4 DKK3 CER1 IGFBP4

Column: v1.xml-Table_1-WNTtargets_effectors_receptors
Genes (21): PRICKLE2 CDX1 FZD6 DVL2 LRP6 DVL1 LRP5 FZD8 FZD1 DVL3 FZD4 VANGL1 TCF7 AXIN2 SOX2 TBXT FZD5 FZD9 TCF7L1 LGR5 ROR2

Column: v1.xml-Table_1-FGFligands
Genes (16): FGF13 FGF6 FGF11 FGF5 FGF20 FGF21 FGF22 FGF18 FGF10 FGF16 FGF7 FGF9 FGF4 FGF23 FGF19 FGF1
